Paper: PMC12046129
Gene lists read by software from the paper's tables and supplementary files (Rummagene). Names were converted to human gene symbols, whatever the organism studied; row order is not kept.

Column: oeaf035.nxml-Table_1-Gene
Genes (10): ARSA HEXA GLA SMPD1 ASAH1 GALC GLB1 GAA GBA1 HEXB

Column: oeaf035.nxml-Table_2-Enzyme
Genes (5): ASAH1 SPTLC2 UGCG SMPD1 SPTLC1
